Paper: PMC2967374
Gene lists read by software from the paper's tables and supplementary files (Rummagene). Names were converted to human gene symbols, whatever the organism studied; row order is not kept.

Column: v1.xml-Table_III-Gene
Genes (11): B3GNT2, B3GNT5, B3GNT7, B4GALT5, CHST2, GALNT3, GBGT1, GLCE, MGAT4A, ST6GAL1, ST8SIA4

Column: v1.xml-Table_IV-Gene
Genes (17): B3GNT2, B3GNT5, B4GALT5, C1GALT1, CHST2, CHST7, FUT4, GCNT1, GLCE, MGAT4A, ST3GAL1, ST3GAL5, ST3GAL6, ST6GAL1, ST6GALNAC2, ST8SIA4, UGCG
